Paper: PMC8213503
Source: Rummagene, which extracts columns of genes from supplementary tables. Genes are given as human symbols even where the study used another organism, and not in the table's order.

Column: ECAM2021-5565562.nxml--Target_name
Caption: binding ability with EGFR, MMP9, PTGS2, MMP2, APP, and ERBB2 (docking score > 4.25) (**Table 2**)  Molecular docking of main active compounds of SZYQD and core targetsEGFRMMP9MMP2APPERBB2PTGS2
Genes (6): APP, EGFR, ERBB2, MMP2, MMP9, PTGS2
